Paper: PMC3599981
Source: Rummagene, which extracts columns of genes from supplementary tables. Genes are given as human symbols even where the study used another organism, and not in the table's order.

Column: 1471-2164-14-129.pdf-1-Gene_symbol; 1471-2164-14-129.nxml--Gene_symbol
Caption: phenotypes (2B) based on how many distinct associations they are a part of. Tables **1**  Top ten genes with the most associated phenotypesTNFPTGS2MMP9IL6PTENHLA-DRB1IL1BTP53MTHFRTGFB1
Genes (10): HLA-DRB1, IL1B, IL6, MMP9, MTHFR, PTEN, PTGS2, TGFB1, TNF, TP53
